Source: Rummagene, which extracts columns of genes from supplementary tables. Genes are given as human symbols even where the study used another organism, and not in the table's order.

Genes (11): PBRM1, BDNF, FKBP5, DGKH, COMT, CRHBP, OPRM1, CHRNA5, CRHR1, SLC6A4, OXTR
Column: v1.xml-Table_2-Gene_Symbol

Genes (10): SLC6A4, DGKH, PBRM1, BDNF, OXTR, CRHBP, OPRM1, COMT, FKBP5, CRHR1
Column: v1.xml-Table_3-Unnamed_0

Paper: PMC4522042
